Paper: PMC11938659 (part 6 of 7)
Gene lists read by software from the paper's tables and supplementary files (Rummagene). Names were converted to human gene symbols, whatever the organism studied; row order is not kept.

Column: 12864_2025_11415_MOESM11_ESM.xlsx-THP-1_comparisons-Decreasing_in_THP-1_rel_MV4_11; 12864_2025_11415_MOESM11_ESM.xlsx-MV4_11_comparisons-Increasing_in_MV4_11_rel_THP-1
Genes (1085): SLA, LGALS12, PMP22, ICAM5, ARHGEF3, ZNF714, KANK4, FCMR, ART3, CPLX1, HTRA1, ARHGAP5, IGF1R, NPR3, TP53INP2, FIGN, PREX2, FAM50B, ITGB7, STRA6, NTNG2, RPH3AL, TLCD1, RAB42, IL4I1, ZNF774, OSCP1, MYH6, PAQR7, KAZN, RGL3, UPB1, CSKMT, KCTD11, C10orf105, HOXB9, JUND, VARS2, HLF, TTYH2, PCNA, PIK3R5, IL7R, MPDU1, GJA1, NDRG1, HPD, OSMR, RNF227, MRPL33, PIGR, TSPAN9, GPC2, ADGRE2, LYZ, ALDH1A3, RETSAT, HS3ST4, ARSG, S100B, GCAT, ALDOC, HSH2D, CDKN2A, BLK, CCNJL, STAMBPL1, NOP2, TNK1, PIGL, ANKRD2, GLB1L3, PID1, ERRFI1, PCDH18, TVP23C, EMID1, CHRM4, CSGALNACT2, ITGA2B, CNR2, CHCHD7, ADRB2, SPARC, PIM1, MOV10L1, FCER2, HLA-DPA1, HOXC6, EFNA3, ITPA, KCNK10, ZNF677, PCDHGA7, ADISSP, BCL2L10, SIRPB2, STON1, ATF1, LHFPL6, OR5B21, YBX3, ATP10A, CASK, GRID1, TMEM220, TRPC1, CDH6, MED11, SERPINB6, NDNF, CRNKL1, SULF2, HS3ST1, SHPK, RTL3, CCDC170, MACROD1, BAIAP3, TNFRSF11A, PFKM, IFI30, IRS1, SPRY4, RHPN2, MMP2, KCND2, PHETA1, NUP153, CASZ1, TAX1BP3, CHGB, ATP13A4, PHLDA1, PITPNC1, FEZ1, ZNF334, STAR, NRG1, ITGB3, HIPK2, SLC12A7, PITPNM3, DLX2, TFAP2C, KIAA1671, ACSM3, SMOX, PRR7, PWP2, MYBPH, CDKN1B, FCRLB, GALNT18, STAG3, GPT2, TCP11L2, GLIS3, GPS2, FLOT1, TCF4, DLX6, CLUH, CHST13, LYPD6B, JAG1, SNRPB2, TMEM215, GZMA, ALG1L2, SMG6, PPP1R16B, IGF2BP3, BMP2, KLHL9, SERPINB9, MFNG, GYPE, CHRNA6, AUTS2, KCNK13, GPR20, SOCS2, FCN1, KCNE5, VAMP1, CPS1, MPZL2, NLRP11, MMP9, KREMEN1, MMP25, SHISA2, PTPN6, APOLD1, HOXB7, TCN1, TMEM71, NAALAD2, NKAPL, CC2D2A, MATK, NR3C2, TRIO, HMX3, GGT5, PRRG2, PTGER2, SLC37A2, APOBEC3H, TSPAN4, KLRC4-KLRK1, CYSLTR2, CPAMD8, MDH1B, H3C6, ADAM29, LPCAT1, DMPK, CYBB, HYDIN, NOTCH3, LLGL1, TNFRSF10B, TESC, RADX, RHBDL3, ROBO2, PLAG1, AURKB, GPR68, IER2, NLRP1, FNBP1, PROK2, APLF, LILRA1, SCO1, CEACAM4, GSTT2B, SPTLC2, PRMT7, WASF3, IL17D, TMOD2, TMEM14C, KCNAB3, DNER, NDN, LHPP, ETV6, UNC5C, UPK3A, OLFML2A, CA5B, CAMKK1, FLT3, TRIM61, TRIM38, CYB5D2, VASH2, CFP, PIERCE2, EVA1B, SENP3, YPEL4, MYO1D, HOXB2, DMWD, LMBR1L, ZNF486, MLXIPL, H2AC15, DCHS1, ZNF358, ARSL, NEIL2, ACTA2, TRIM3, GPR65, HOXB3, MFAP2, NGFR, CNDP2, KRT23, DNAJC12, ENPP2, PHLDA3, PCDHGA5, ZC2HC1A, CBARP, HTR7, ANO4, DYNC1I1, ZIC1, TIMM22, TRIM22, RPS6KA5, SPON2, GNG2, CD72, SH2D3A, IFITM1, CGNL1, RAC3, RFLNB, TUBB2A, TMEM150A, CCND2, ADAM8, IL2RA, PAK3, CLIP2, IL18RAP, C1R, TNFRSF10D, CRACR2A, CNTNAP2, MYH3, SLC2A3, PTPRN2, ADAMTS14, MAP1LC3A, ATAT1, MLF2, SCIMP, NAV3, ZNF19, DDB2, PTPN13, RANGRF, ARHGAP44, AGXT, DMXL2, HOXC11, PCDH9, PHYHIP, GBGT1, AKNA, P2RX5, ZDHHC11, RNASE1, CYTIP, ARRB2, APOL3, ZNF483, WDR17, F2RL3, MOB3B, NPIPB8, FUNDC1, KLF2, NCF1, CACNB3, NRM, SIGLEC12, KCNK17, TMEM255A, ATP2A3, OXCT1, TTC28, MRPL51, TUBB3, ALDH1A1, CREB5, ICAM4, PCDH20, ICAM1, RNFT2, CYP2E1, AIF1L, LCT, OTOF, IZUMO4, BBX, PLXNA2, SDK2, UFSP1, GASK1B, MYO7A, INO80B, ZFYVE28, ASNS, DISP3, CCL2, LRRC23, LDHC, CHST2, MUC12, HIP1, NHERF1, GATD3, CHRNA7, APBB1, SLC16A6, NPM3, CFAP46, CCR3, BMF, KDM7A, KDM6A, NLGN2, GPRC5B, SRD5A1, ZNF595, SNRNP48, KIF1A, MYO1G, SLC12A5, ELAC2, CLEC2D, FCGR2B, CD86, STC1, B4GALNT3, RASL10B, PRKAG1, FANK1, TNFSF12, CXCL3, NFKBIZ, TMIGD3, PTAFR, HMX2, TNR, LAT, NUDT8, NAA38, TP53INP1, ISYNA1, SYT11, GPR84, NKX3-1, ZNF540, PDGFA, SIGLEC9, PLP1, ZNF185, SYT5, MTAP, TPI1, JARID2, THNSL1, FOSB, IFT56, GNGT2, DPEP2, EEPD1, HSPA12A, ERMN, LYNX1, FGL2, SHISA7, SERPING1, TBC1D7, SOHLH2, APBA2, CAMK2N2, SLA2, KIAA1217, CEMIP, B3GALT1, EPB41L3, SGSH, HIVEP1, SOCS3, ETV4, ARL4C, SPATA6, AK5, EBF1, KDM6B, OR1G1, BNIP3L, SDHAF3, SLC24A3, PGGHG, CACNA1D, FUZ, LONRF1, PRR29, TASP1, LDLRAD3, AVPR1B, TSKS, PTK2, SHANK3, HYKK, SMKR1, ACSL1, GNG11, VENTX, GAD1, WNT10B, ALOX12, OLFML2B, AIM2, UBE2G1, IER3, ISM1, PHETA2, MAGED1, IFI16, HORMAD1, PLA2G5, MAP2K3, NPY, ABCA6, EEF1A2, ABHD12B, ENPP6, CASTOR2, AZIN2, ST8SIA6, C3orf52, TUB, MRPL36, SRPX, PTGIS, NT5E, SIGLEC6, ANO8, PLD6, CD1A, ING4, GOLGA7B, CCDC182, TRIM26, NATD1, LZTS3, SLC13A3, NMUR1, HOXB13, RABEP1, DPYSL3, CRIM1, GABARAP, MYZAP, HEPH, NLRP12, KIF5C, COLQ, NEDD9, SLC28A3, LIF, DTD1, MCUB, ZNF18, DENND11, SIRPG, PER3, SPOCK1, KIRREL1, ANKRD22, CXCL10, C14orf132, RPL22L1, FCER1A, GBP4, HS3ST3A1, GATA6, DLL1, MARVELD2, HTR2B, MYOM2, ELAVL4, NOP56, ODAD3, RIN2, AFDN, PPFIA2, NCAM1, CRYZ, SLC43A2, DYRK1B, BAMBI, SIRT4, PLPP1, TNF, OPTN, GPR83, MED10, STAB1, CDKN1A, CD44, ADAMTSL2, RILPL1, VCAN, IL31RA, PABPC1L, BDNF, CCDC146, DOCK1, CELA1, COL11A1, IQGAP2, GABRD, DYRK4, SNCA, TBC1D4, TNFRSF13C, PHB2, TMC3, PLAC8L1, SEC23A, GLIPR1, ABI3, EFNB3, LIMD2, SOWAHC, PLEKHA1, SPRED1, COL1A2, TESPA1, HLA-DRA, TP53, CACHD1, TRMT6, GPBAR1, PPP1R3A, LY6E, TIFAB, ASGR1, BEX1, ATP2B2, RP1L1, LY9, PLEKHO1, ADAMTS5, TLE2, ITGA1, GDF10, PDYN, MAGI1, ZNF286A, CXCL8, NDST3, ZSWIM4, MIS12, MRPS26, DLX3, H4C11, TGFA, CYP1A1, PARP11, C9orf72, NRG4, HOXB8, RAB7B, WDR38, CTC1, MCF2L, AHR, SOCS1, IRF4, GMPR, TUBB2B, C10orf143, DHX32, KLRC2, NPY1R, CAVIN3, RAB34, TGM5, LXN, APCDD1, ESF1, PRXL2B, NKD2, UNC13D, MFSD6L, KLHL25, SERPINB1, ANGPT1, CIITA, LRRC52, VIM, FGFR2, IGF2BP1, RAP2A, DPP4, RGS9BP, ABCC5, CASKIN1, MAPT, DLC1, SOX4, JAK3, AKR1C3, KLRC3, BBOX1, NIPAL4, SEPTIN10, SULT1B1, GDPD4, JAML, FAM171A2, DPH1, PRAF2, NLRP6, GPR82, ITFG2, SCHIP1, DLG2, ERG, SLC45A1, MRM3, NHLRC4, OPN3, RPL26, L3MBTL4, PTGER3, TSR1, TRIB2, FSTL4, EDA2R, DHRS2, TNNI2, TPPP, GCOM1, FAM86B1, LFNG, TREM1, KIR2DL4, FOXA1, ELOVL6, KCTD15, EXOC3, IL18R1, SLC44A2, RARG, MBNL2, KIF3A, ACAP1, PEX5, SIGLEC7, BASP1, NCKAP5L, ARL17A, CCR5, P2RX6, TERT, MOB3A, LIFR, LILRA5, PPP1R18, FAS, ARL10, DCUN1D3, PCDHGB2, MPZL1, PLEKHN1, GPR35, MYLIP, SMN2, PEG3, SLC7A2, RHEX, ANKH, SLC4A3, DPYSL4, MB21D2, FAXDC2, HSPA1A, PEMT, TDRD9, LHFPL1, FAM13A, NPY5R, YPEL1, ISL2, SERF1B, TIMP3, PIK3IP1, PGF, CKAP4, ARPP21, SARDH, ZMAT3, TIGAR, ASAP3, PFAS, EIF5AL1, MPRIP, CD53, VSTM2L, CD163, PCDHGB3, NTRK3, ZNF883, AXIN2, OSM, ZCCHC24, DSEL, CTH, KCNG2, ROPN1L, CTXN1, LRAT, PRDM8, SOBP, LILRB1, EPHB3, GREB1, MGAT3, LPXN, CPXM1, CLEC10A, FAM167A, HLA-DOB, SRC, UGCG, NR4A1, CDKN2B, SEMA6C, FSD1, CD83, FLNA, PAK1IP1, FRMD6, PACSIN3, RHEBL1, CXCL1, ZBTB16, DCP1B, CSMD1, PCOLCE, HOXB6, KRT81, CXCL11, PRR16, FERMT1, FDXR, CD226, FBXL13, ANKFN1, ZFP37, PTH1R, ESR1, LRP1, CACNA2D4, PBX1, TNFSF13, LMCD1, SV2B, FARP1, DYRK3, RIPOR2, MYOF, CBR3, ENTREP2, ADA, TP63, FGD6, NT5M, ENO2, SLC12A3, NECTIN4, CFAP45, SLC27A1, VWA1, RHOF, RHOH, STX1A, EMP1, SCART1, NUTM2E, FAM78B, F12, CDC42BPA, PRKG1, AKR1C2, HDX, ANKEF1, COL5A1, PPIAL4C, POLR1H, ONECUT2, CISH, AKR1C1, GARRE1, PLPPR2, MED31, CFH, MEIS1, TDRD12, CALB2, WFS1, KDM5A, C1QBP, SWT1, FKBP4, TXNDC5, MKX, GEMIN4, VNN2, POU3F3, TLE6, PDE3A, DDN, DCPH1, DTX4, ZNF229, P3H3, TMEM121B, CYRIA, PIP5K1A, RAB37, INHBA, MGLL, TMEM52, CST7, FASTKD3, GABBR1, ACOT13, PRSS57, BCL3, ZNF563, PSMA8, CCDC144A, SLC30A3, BBC3, NPHP1, TRIM9, DBN1, FAM135B, KRT18, CDC25B, LAMP5, PIK3R6, YBX2, NBEA, DLX5, ZNF37A, ETS2, EIF5A, FAM81A, SMPD3, CR1, SLC4A11, TMEM204, ZNF343, ASGR2, SEMA4G, SCD, URAD, SERPINA1, IGFBP5, TIAM1, MAFF, OSCAR, TREML2, TSNARE1, YPEL2, PITX1, MT1G, GNB3, OCSTAMP, CEMIP2, GLB1L2, HIC1, DACT3, CFAP221, TMEM163, PRL, MYO1A, CCDC74B, MAOA, SREBF1, EIF4A1, C1QA, TMEM256, CEACAM1, VEGFC, ANO9, ITGAL, TUBB4A, AP5S1, STMN3, LRFN1, SYP, HUNK, BPHL, CD101, C3orf18, TMT1A, IGF1, CD180, AJUBA, SLC26A11, TNFRSF10C, PGBD1, TBX3, ZNF502, ODAD2, MAP3K10, MEX3B, PCDHGA6, IGSF10, LRP2BP, CD1C, RBBP9, ABCD2, TMEM132A, DAP, RAB24, ZNF607, RNASE6, DLX1, FKBP11, KLRC4, LHX6, TMEM47, TMEM233, IL1B, MRPS18B, CRISPLD2, WNT5A, STXBP1, PHF23, UTF1, TMEM67, SIPA1L1, SYT2, DIP2B, ATP6V1G2, ATP1A3, MPEG1, ITPRIPL1, ICE1, DIPK1C, EGR1, HOXB4, C12orf75, DLL3, TTC33, MEX3A, CLMN, TMC8, CCDC80, KIRREL2, ABTB3, RIOK1, CALHM2, BICDL1, APOL4, SNPH, MAP3K12, EMD, SLC2A4, MORN4, IGLL1, CYGB, FADS2, FAP, NT5DC2, SLC7A5, CSMD3, BCL2A1, UNCX, PLA2G2C, MYBBP1A, MARCKSL1, CTF1, BMERB1, TEAD3, CLEC4M, ADAM23, CDHR1, PRICKLE2, ZSCAN16, STK33, BRSK1, VWCE, CCDC77, C12orf56, HAND2, LTBR, TENT5C, PRNP, MANEAL, CCDC74A, TAS2R46, FN1, HK2

Column: 12864_2025_11415_MOESM11_ESM.xlsx-THP-1_comparisons-OVERLAP_Decreasing_in_THP-1_in_all_comparisons
Genes (310): JAML, SLA, NRG4, FAS, ANO8, STAMBPL1, GABBR1, CYRIA, FLNA, CACNA2D4, KRT18, YPEL4, PEMT, KLF2, GGT5, GCAT, NRM, P2RX5, ANO9, ALG1L2, HSH2D, FKBP4, DLL1, DHX32, SOCS2, ZNF37A, EPHB3, TRIM38, FGL2, FBXL13, PLEKHA1, ZFYVE28, RNFT2, CYTIP, PWP2, ICAM5, TMEM14C, AURKB, RBBP9, H4C11, TVP23C, SH2D3A, STON1, PRICKLE2, LPXN, CDC25B, NCAM1, MACROD1, HS3ST1, GARRE1, TNR, CASK, SYT11, MFSD6L, ZC2HC1A, SLC12A7, ANGPT1, ITFG2, ACAP1, OCSTAMP, HK2, FCER2, TMC8, MRPS18B, PRR7, TTYH2, ELOVL6, PIK3R5, TNNI2, SPON2, ZBTB16, CELA1, GOLGA7B, MED31, INHBA, SLC16A6, ABCC5, SARDH, MBNL2, ACTA2, ROPN1L, KDM6A, LDLRAD3, TMEM150A, PHETA2, CCDC182, CD180, CD86, F12, TNFRSF10D, MFNG, GPS2, TRIM9, SCART1, PTPN13, UPB1, MYH3, SLC2A3, ANKEF1, PMP22, CST7, H3C6, LYZ, PRNP, PTAFR, ADRB2, FOXA1, NUDT8, MYLIP, PHLDA3, NR4A1, CCDC146, BDNF, OXCT1, ATP2B2, EMP1, PTPN6, RNASE6, TNFRSF10B, SLC12A5, CHCHD7, PITPNC1, VARS2, NT5M, PRR29, SOHLH2, FAM50B, RFLNB, HTR2B, ST8SIA6, IGSF10, EIF5A, TNF, SNRNP48, CHRNA7, PAK1IP1, FCRLB, YBX2, SULF2, ADA, FCMR, PPP1R16B, GLB1L2, KCNE5, UPK3A, TSNARE1, IGF1R, LILRA5, MAP3K10, TESC, ZNF19, CHRNA6, SV2B, PLPPR2, PIGL, IGF2BP3, SCD, DYNC1I1, DTX4, HIP1, SIGLEC7, MIS12, MAOA, POLR1H, WDR17, NR3C2, IER3, FANK1, ZNF714, MRPL51, PFKM, TCP11L2, EFNA3, TRIM26, OLFML2A, SREBF1, MYO1G, SCIMP, PLXNA2, CRYZ, ADAM8, LY6E, RIPOR2, FLT3, ZSWIM4, PROK2, BCL2A1, ITGAL, SDHAF3, LONRF1, KCNAB3, MPEG1, AIM2, CTC1, CLEC2D, LZTS3, PLAG1, TDRD9, ANKH, PIK3R6, KCTD15, CNR2, PIM1, MEIS1, CD53, PARP11, MPZL1, FCGR2B, YPEL1, ARHGEF3, JAG1, ZNF334, RAP2A, CASTOR2, SIGLEC9, RETSAT, HIVEP1, MRPL33, MAFF, PEX5, FADS2, NDRG1, ATP1A3, ARL4C, KDM6B, SMG6, EMD, PACSIN3, HTR7, RAB34, IFI30, RAB37, FOSB, ITPRIPL1, PRSS57, SHISA2, HDX, ICAM4, DYRK4, ATP2A3, EPB41L3, CD101, GPR65, RNF227, NCF1, SERPINB1, GNG2, FUNDC1, DLX2, PTGER2, ENPP2, TRIM22, RPS6KA5, MCUB, LRFN1, DCP1B, MT1G, TNFSF13, AHR, LMBR1L, CIITA, ADAMTS5, MATK, MORN4, ANKRD22, JARID2, SPRED1, TSKS, SOCS1, PHB2, TREML2, SNRPB2, WNT10B, FLOT1, TP53INP1, LHPP, LFNG, SLC37A2, ATP10A, ERMN, TBC1D7, SMOX, ING4, PRDM8, COLQ, AP5S1, DENND11, NLRP1, PPP1R18, KRT81, RARG, CD83, RP1L1, TIAM1, TMT1A, DPYSL3, COL5A1, APOBEC3H, TMEM71, BNIP3L, MYOM2, DPEP2, KDM7A, SMPD3, PIK3IP1, SCO1, ICAM1, LILRA1, ZSCAN16, ZNF483

Column: 12864_2025_11415_MOESM11_ESM.xlsx-THP-1_comparisons-Increasing_in_THP-1_rel_MV4_11; 12864_2025_11415_MOESM11_ESM.xlsx-MV4_11_comparisons-Decreasing_in_MV4_11_rel_THP-1
Genes (1880): RGPD2, MSRB3, ZMPSTE24, SYTL3, ZNF521, MEIOC, DCLK3, HYI, SLC26A9, SCIN, TUSC1, ANKRD35, EPPK1, TMTC1, EPS8L2, TMSB15B, SNX7, PCDHGB4, F8, EHD4, S100P, CD209, DNAJC1, MEIS2, TRPM8, TSPAN10, ROR2, KL, CREB3L1, ENOX1, ZNF713, ZNF665, GABRB2, GOLM1, UAP1L1, NT5C1A, C2, SLC2A1, RAB17, ANKRD18A, MID2, EYA1, ACACB, DNAJC22, SPATA32, FAM181B, DNAI3, RIMBP3C, ANKRD50, CLDN10, DPYD, GAPT, SVBP, FCGR1A, HIP1R, IRAK1BP1, PPP1R3C, ZNF556, SDC3, WNK4, DAGLA, TBX18, TCEAL2, CHFR, ALDH8A1, CBX7, NAALADL2, PECAM1, CAVIN2, PPT1, CRACR2B, SLAMF1, ERO1B, CES4A, ZNF354C, CES3, ADAMTS17, ZNF536, TXNRD3, FZD6, PNOC, SETBP1, SERPINB2, B4GALNT1, KLHDC7B, TLN2, CSGALNACT1, SCRN1, TRABD2A, FABP3, AMOTL2, FIGNL2, ABHD6, SLC35F1, BAIAP2L1, SHE, HMGN3, FAM174B, DZANK1, UBASH3B, ITGA11, EPHX4, PLEKHA4, SLC38A1, ABCB1, SCUBE3, FER1L6, P2RY8, GPA33, ADAMTS6, SCAMP5, THSD7A, ASB12, DRC7, CAP2, ADCY4, ZSWIM5, PRKCZ, WDR88, PPP1R14C, ZNF366, MAGI3, MGAT4C, PPM1L, GJD3, TRPA1, TIRAP, CDR2L, DEPDC7, GLUD2, AIFM3, TBX1, PTGDS, TRANK1, ZNF684, ACTRT3, CXXC5, GBP3, SORT1, HYAL3, AOX1, TBX4, TTPA, LPAR1, MEST, CCDC88B, NLGN1, AIG1, TMEM200A, S1PR5, SYN2, MR1, CLIC2, TBX15, NOXA1, MAGEB2, PPP1R1C, TGFB2, CNTNAP3, TEAD2, CHRM3, FBXO27, PTPRS, SWAP70, SLC22A5, CHRDL1, HMGN5, MYEF2, HTR1B, PABPC4L, TACC2, CTNNA3, AK4, PRDM6, GSTM1, VAX2, PTPN3, TCEA3, MAP3K8, EPHA7, INA, KCNJ1, CACNA1E, KCNMB3, SEC16B, FLOT2, TGFB1I1, ABTB2, TMCC3, ADAM12, ZNF658, HHLA2, MYL9, SLC23A3, SLC47A1, PDGFD, NOS3, OVOL2, SUGCT, PGM5, QRFPR, EML5, CTNNA2, CACNA2D3, ADAM19, COL4A5, EPS8L3, GOLGA8S, DOCK4, TFEC, TPM2, GPAT3, ZNF737, CYP7B1, EPHA2, ABLIM3, DNASE1L1, NBPF15, TDRD5, FSCN1, FAM171B, SMPDL3B, NLRP2, LHX2, ACKR2, MLC1, DPEP1, SPAG1, GPC6, GABRG2, CD274, ARHGAP42, MAP3K21, EMILIN3, GDA, CASKIN2, SERPINF1, IGSF6, CCR2, S100A2, CEP295NL, ARHGAP39, FAM169A, SMARCD3, PDE1C, TEK, ZNF439, SCARB2, CAVIN4, MTUS1, AEBP1, TNFSF11, CCL22, OXCT2, SLC16A7, PTGFR, SIX2, CA3, PPARGC1A, KCNJ5, OR52K1, ZNF878, GPR37, MACROD2, AFAP1L1, ITGAV, LIPG, CAPN6, RYR1, KHDC1, SH3TC2, SYNPO2, ZMYND12, BICC1, CSF1R, PCDHB13, PARD3, MCIDAS, RASSF9, LIPN, SULT1A1, CFAP20DC, PRSS12, GLO1, GSTM3, P3H1, KLK1, NKX3-2, MDGA2, LRRC17, TMEM63C, TLCD4, FGF13, DAB2IP, GABRR2, LEF1, DDX60, LAMA2, AFAP1, PRSS23, SDC1, CEACAM6, RTP4, CCDC92, SCN8A, POU4F2, NBPF3, AKAP12, HOPX, ZNF492, FGF17, ANPEP, CRABP1, CDK19, M1AP, ADCY1, CD37, SPTBN5, DMRTA2, DACT1, TDO2, C1orf54, CACNA1A, CYTH4, EN2, ME3, IKZF3, DDX60L, SLC7A7, PTPRK, CACNA2D1, CNKSR2, CARD9, GLDC, PRDM1, MAN1C1, ZNF347, UNC80, ZNF215, SRSF12, IFFO2, TMEM176B, SERPINB10, AURKC, PCDHGA2, TCF24, RNASE2, TMEM59, CRYBB1, TRMT10B, WNT9A, ACOT4, STEAP1, HOXA7, C5AR2, SACK1B, MATN2, RPE65, TBC1D8, TXLNB, DNAH8, SIGLEC1, C19orf18, MTARC1, IRF5, TPD52L1, ZMAT1, MAST4, ZNF467, TAP1, APOC1, GNG4, SFRP1, SLC11A1, DSE, PCDHB11, GIMAP6, CACNB2, ASAP2, SYNM, TBC1D3D, TPBG, DBNDD2, POLN, TBX2, PLCH1, ARHGEF28, MEOX2, SSPN, LRGUK, SLFNL1, P4HA3, ZNF488, FILIP1, ZNF469, MT3, MPDZ, PIGZ, SIGLEC11, SUSD5, ZNF730, PYGO1, SNX10, WBP2NL, ADAMTS15, RAB13, SUCNR1, SLC6A16, GPC5, SLC2A8, TBC1D8B, SLC7A11, ZNF649, KIF17, SKIDA1, SHC2, TMC5, PCDHGA1, ANOS1, HGF, CCL28, PHLDB2, STK31, TOX2, RASGRP3, A4GALT, ACOT11, KLHL35, TMEM269, TTC39A, PCDH7, ANXA2R, NEBL, FAT4, RIMS3, CCN1, TOGARAM2, TCHH, GJA3, SLC25A34, DMTN, SHISA3, HFM1, C4B, GPR176, LYPD5, ENTPD1, MAP1B, GRIA3, CA7, FLRT2, CATSPERE, TCEAL4, TRIM2, CLGN, CCDC177, SCUBE1, DEPTOR, ARMCX1, GYPC, CRB1, PARP12, OBSCN, RAB9B, EML1, OIT3, ZNF69, HACD1, ORM1, FGFR1, GATM, DCAF12L2, ZNF726, RUBCNL, PTPRH, PCDHB9, ZAR1, RET, GABRA4, IGFBPL1, SDK1, MMP15, RTN1, FAM163A, PHACTR2, TNFSF14, CD247, RRAGD, RORB, ABHD8, PAK6, B3GNT5, SPATA17, CUEDC1, ADAMDEC1, VSIG4, MVB12B, NUAK2, SPTA1, PPIC, ENTREP1, SIX1, PDE7B, NYNRIN, RAB11FIP5, ATP1B1, CDKN2C, PDE5A, PADI2, PSMB9, CD70, TIGD7, DNASE2, GSG1L, HOMER2, BMP8A, ZNF704, DNAI4, CPE, DSG2, NECTIN3, ERMP1, CCDC30, ADGRD1, KIAA0040, CYP2J2, COLEC11, SLC9C2, FANCF, SALL1, TCEAL3, CEBPE, TTC9, HMSD, HDAC9, LRRC4, SPATA6L, RAB3C, ULBP1, CELSR1, VIPR1, ZNF329, CTSH, TCF7L1, DHRS3, JPH1, KCNAB1, IL17RE, CETP, CLDN23, APP, TTC7A, GPR141, PGR, ZKSCAN7, DLEU7, FGF2, BAALC, SLC51A, BTNL2, LRRC34, FN3K, NPAS2, JHY, HS6ST2, GSDMC, CALN1, GLRB, MSX1, RBMS2, B4GALT6, F11R, MID1, TNNI3, ALDH3A1, RNF217, BOK, ZNF660, ZDHHC11B, EIF4E3, VWDE, EFNA5, ARK2C, ZNF721, GSN, ARMCX5-GPRASP2, MESP2, CAMSAP3, DCLK2, MAF, TFEB, TSPAN12, OR1F1, MOCOS, SYTL2, MAGEA4, SLC7A10, BTC, ZYG11A, TLX3, FOXD1, ALOX5, CNTN4, PIP5KL1, P3H2, ABCC6, KCNMB1, TLE1, BLVRA, CMTM8, EXOC3L4, SMARCA2, PDGFC, VANGL1, RALGPS2, CAV1, GCNT4, FHIT, DEPP1, HSPB7, SLC2A14, WDR91, CTTNBP2, SLC16A2, COL14A1, KLHL30, PRDM13, STAB2, CCL20, PCDHB5, MTARC2, TMEM144, JAG2, CYP46A1, FAM184B, CPVL, RNF175, IPCEF1, PLB1, TREM2, ANK1, CNR1, BEND7, ZNF491, JAZF1, CHADL, SLC35F3, COL19A1, BTNL9, NHSL3, CDC42EP1, LRRC4B, EVC, FGF20, ERVMER34-1, GSDME, NTM, BTBD19, XK, SNCAIP, EDNRB, GUCY1B1, C2orf92, PLS3, LIN7A, CTPS1, NIBAN1, ARHGEF35, MYRFL, STUM, ABHD17C, ATP9A, PRDM5, CNFN, CACNB4, SMARCA1, FAM171A1, MARCHF3, ARMCX4, ARHGEF26, F8A1, SLFN11, TWIST2, CHN2, GRIN3B, PLA2R1, GPM6B, ADGRL3, FBXO16, CLDN1, ALDH2, RGMB, TGFBI, CMTM7, NCAM2, OXER1, GNA14, TENM1, DDAH1, RAB3B, LAMB1, NCOA7, COL12A1, HMCN1, ACVR1C, GAS6, DUSP26, KITLG, CAMK4, MAPK13, SERPINI2, RNF32, GRIK2, LRRC3B, IFI44, PCDHB2, LRIG3, ACTR3C, RIMS4, SLITRK2, SPTB, MBOAT2, SLIT1, TRO, KCNQ3, SHH, PCDHB12, ROBO1, ACVR2A, SH2D4A, TUFT1, LMNTD2, DUSP19, MARK1, LRATD2, ANXA4, ANKRD31, HSPB1, PINLYP, MROH6, KCNG1, ID3, RNF157, DMRT2, PAQR8, SAMD14, ZFP28, KIF13A, SEMA3A, CTSL, FGD1, GPRASP2, CLIP4, FGD2, OLIG1, HHIPL1, PCDHGA8, FBXL5, BARX1, C1orf21, SPAG16, GPD2, NELL2, CXCR2, LARGE2, MYO5B, SLPI, CAND2, VWF, ABCA10, RLF, SMIM10, OPHN1, ACTG2, SORBS1, ZNF841, FLRT1, USP44, FAM24B, TLR6, ARHGEF10, RUNDC3B, ALS2CL, TLX1, LTBP2, EFHD1, PDGFRL, SLC1A1, RNF180, GIPC3, TSPAN5, NUPR1, TMCO2, CXCL12, ANXA5, ACE, TNN, ARPIN, ATP8A1, MET, LPCAT2, OAS3, DLG3, MAEL, POU2AF3, C8orf88, SLC44A4, SNAP25, ELAVL2, PARP9, KCTD8, GTSF1, ME1, PI15, GPR160, ROS1, CAV2, ILDR2, CD6, RSAD2, SEPTIN4, IZUMO2, FAF1, ARFGEF3, SYT6, JPH2, LRRK2, AGT, VCX, TMEM74, NEK10, TRAF3IP2, RGCC, ARMCX5, MFGE8, GPR137C, ZNF827, ZNF691, TNIK, CMPK2, SIX3, PCED1B, CRACDL, STXBP5L, HES1, SLC27A2, ABCA3, ERBB4, OR2W3, ST6GALNAC4, PTCRA, RGS22, KCNQ4, MLF1, GOLGA8K, ZDHHC2, BEX4, CFAP97D1, JMJD1C, PANX2, RSPO1, SLC44A3, CIART, KCNN1, GPR63, ADAP2, NINL, STAT4, IL1R1, SDS, RGMA, ACSS3, CAPN2, IGFBP7, FRK, EGF, TMEM37, LMTK1, PAX5, HESX1, LHFPL2, UGT8, CCDC85A, LOXL4, NCKAP1, CCNO, DNAH12, FRMD4B, VNN1, NPNT, DNAAF11, PDE11A, PPCS, NEK11, GALNTL6, TRPC5OS, IL17RB, LOXL3, TRIT1, DTNB, GLT1D1, RNASET2, TMEM52B, FOXO6, IGSF9, SNX9, RTL8B, GATA2, PARP15, FILIP1L, DGAT2, PIP5K1B, PAM, ZNF670, PDLIM5, ZNF544, MORC4, TTC39B, BSPRY, TRIM59, FBXO10, SYTL4, LURAP1L, ACOT2, HLA-DRB5, SPATA31C1, DPP10, ZNF716, LPL, CPNE9, CD5L, PTPRG, GPC4, HDGFL3, GLDN, FMO5, CKB, LDHD, ERICH5, IL18, PRAM1, TMOD1, TBC1D9, MCOLN2, SLC25A27, B3GALNT1, PCNX2, TEAD1, C1orf226, BMI1, MYO18A, RIMS2, TMIE, RBM11, ESAM, PEX5L, SFTPD, CRTAM, SLC29A2, THY1, ZBTB20, ST3GAL6, ST14, CNTN1, ZNF114, NR1I2, H4C6, OSBPL10, PTPN20, ADGRB3, DNAJC6, ZNF682, MESP1, RANBP17, OR6A2, PCDHB4, TGM4, AARD, TMEM51, TP53I11, EOMES, TMPRSS9, MCF2, ESRP1, VEGFD, MYH14, HECW1, ARHGEF33, OTUD1, DNAJC5B, TDRD10, ALOX15, ADRB1, THSD7B, CADM2, PAQR5, HORMAD2, CATSPERB, PAPPA2, GOLGA8B, TSPYL1, ZNF354A, FSTL1, RXFP1, DAPK2, SELENOP, ZNF723, FHOD3, ACCS, KCNS3, PTPRU, MYO3B, DOK6, HLA-DRB1, LDOC1, CPM, RIMBP3B, NHERF4, SULT4A1, TMT1B, TFPI, ARRDC4, NPR2, SORL1, LRRC1, SLFN13, CERS4, FCHO2, PCDHGA3, UNC13C, PAQR9, DST, EPHB1, C6orf132, CD93, TTLL7, BMP2K, ZNF98, LANCL3, PLEKHH1, OVCH1, FFAR4, NOS1AP, TCF15, GUCY1A2, NUDT12, RNF212, TAFA3, ARHGAP22, ZNF470, FRY, ROBO3, TEX9, HRC, PTPRB, PPP1R3G, GRAMD1B, TSPYL5, LAMB2, OR2AG2, BCAM, DEGS2, MRAP2, TRIM36, STXBP6, SLC67A1, AMIGO2, NLRX1, DEFB1, CATSPER1, SLC8A1, ABCC3, SLAMF6, KDM4A, TRIM58, FRRS1, OCIAD2, KCNG3, TPM1, CCDC188, KIT, LTBP1, NPTX1, PNMA2, ZFP69, SZT2, TESK2, LMX1B, GALR2, GPX7, FOXL2, TBXA2R, SLC16A14, SEMA6A, ATL1, DCAF12L1, ESPN, STPG2, PICK1, PTX3, BMP8B, DPY19L2, ADGRL2, NEB, TRIM72, BST1, DGKH, LRRC43, SPP1, NFAM1, CLEC5A, RGS7BP, NHLRC1, ZNF214, CTSS, PTGR1, HECTD2, SNX24, RGS17, PROC, TWIST1, ACP6, PROS1, KYNU, DYNLT5, ZNF239, CFAP47, SLC10A4, EDARADD, PDLIM4, ULBP2, POPDC1, ARHGAP24, SGIP1, LGALS3, AKR1E2, GPNMB, GABRE, LRP4, MDGA1, SHISAL1, ATP6V1C2, TTBK1, PLCD4, TMEM171, FAM124B, CYP19A1, NEO1, H2BC3, SPRY3, TRPC3, PODNL1, ANKRD6, PALLD, ADORA3, SVEP1, PATJ, RIMBP3, CDC20, MCTP2, ZNF669, PCDH11X, IFI6, SORCS1, RAB15, ZNF93, C1orf115, DENND2A, ACP5, DNAH14, PNCK, ARPC5, ZNF320, TMEM45A, CHIC1, MYO6, PERP, GDPD1, B3GAT2, STARD13, CALCRL, PLBD1, KBTBD12, KAT2B, ECHDC2, GARIN5A, DSC2, DIPK2A, ADAMTS12, DMGDH, ELAPOR2, LOX, SYDE2, CCDC27, KCNQ5, EPHA6, PARM1, SLC35D2, HEYL, COL8A2, PENK, FAM131B, TMC7, SLCO4C1, SLC22A17, VGLL3, ZNF474, TNNI3K, NAPRT, LMO1, CHST12, TCN2, OTOA, VLDLR, SAMD9L, PRSS36, IFIT2, MARCKS, GGACT, SCAND3, TENT5A, CDK14, BCL11B, ZDHHC1, GPC3, SHOX2, GASK1A, LARGE1, OTX1, SPTBN2, GPR150, KLHL31, TMEM31, DRC10, LPAR5, SMPDL3A, ZNF606, MED8, ZNF804A, ZNF154, SIGLEC16, CA8, SERPINE3, FOLR2, ERMAP, SEMG1, NPTXR, LMO4, TTYH3, GLCCI1, SLC4A4, USH1C, MFAP4, AR, PPM1H, NKX2-4, SMAP2, CRACD, CHST6, CPEB1, ENPP5, UST, C1QTNF2, CNTN5, RAPGEF4, PBX3, CDO1, STXBP5, NEURL1B, TREML1, OSBP2, MYO15B, DYDC2, CHST3, SAMD4A, SNAP91, BMAL1, KCNK12, DISP1, FZD9, BIK, TNXB, WIPF3, EHD2, A2M, DKK2, PLCL2, EFCAB12, GPR55, FBXO15, RASSF8, TSPAN2, ANXA8, SHROOM2, CCDC73, RNF150, TMEM158, RAG1, FPGT-TNNI3K, ZFP69B, TPD52, PTGES3L, CCDC180, GOLGA8A, LRP2, GPX8, PCDHB6, ARHGEF5, CA2, H1-6, CAMP, LDHAL6A, EGLN1, MANSC1, ARHGAP31, PLSCR4, SERPINC1, SEL1L3, FRMD3, COL26A1, RARRES1, MYOZ1, RIBC2, KHDRBS2, PLA2G4C, CATSPERT, KCNH2, KLF8, PHACTR1, NRN1, XKR5, ZNF28, ADAMTS3, ZNF205, ELAPOR1, ZNF572, CRIP2, SDSL, MGAM2, NEXMIF, ARRDC3, FAAH, VSTM4, ANTXRL, KCND1, KCNK2, THNSL2, C3, ZIC5, MOXD1, DENND2C, NFIA, SMC1B, LAMP3, ABCB11, ATG9B, MNX1, CNN3, IL12RB2, TPTE2, PCDHB10, TPRG1, KRT33A, SLC25A4, FAM184A, CHDH, ESRRG, KCNF1, NPM2, GUCY2F, KRT17, FOXL2NB, KLRG2, ZBED11, CCDC183, AHNAK2, UTS2, MEI4, AP1S3, TMEM176A, ZNF91, AGMAT, C19orf38, PCLO, FBLL1, CRISPLD1, ZBTB38, INHBE, SGCG, ZFP3, PLEKHA7, DHRS9, PCDHGA4, IL6ST, ZNF99, IFITM3, MAP4K1, TRAM1L1, SNX19, LEPR, FOXF2, ELOVL4, ZNF711, DOCK8, TRHDE, LVRN, EFCC1, FYN, TANC1, MSC, MMP16, FLNC, HLA-DQB1, DUSP9, SPSB1, PXN, HDHD3, PCDHB16, FAM221A, ZC3H12B, TNFRSF9, IL11RA, MGAM, CAMKV, ASB9, TCEAL1, ANO3, TCEAL6, BHLHE22, LYG2, PDK4, EVA1C, FAM111B, SPATA31F3, TKTL1, DYNLT2B, ANXA1, CITED4, CORO2A, DEFA4, CDS1, IL20RA, NAP1L3, SLC6A11, ITGAX, MLNR, CYP27A1, LAMA3, PRKCH, EGLN3, GAREM1, ZNF630, CLIC5, SEMA6D, CD109, AQP3, FZD4, ECEL1, ANTXR1, MAGEH1, ZNF610, HSD11B2, CUX2, ARMH1, DLEC1, INHBB, BANK1, PCDHB8, PTPRO, CIMAP3, PNPLA1, PRR18, MYLK, ITGAM, ZIK1, COL5A2, TNFSF15, ZNF518B, PLCB1, DAPP1, MGAT4A, GPR161, COL9A2, MAGEE1, BMAL2, AGAP1, DNAH6, WDR49, SLIT2, NGEF, SP9, C1QL1, PLS1, FOXD4, PLPP2, SYNJ2BP, WNK2, PCDH12, SYDE1, SPON1, WFDC1, ANXA8L1, RASA4B, SLC9A2, LPAR6, HS6ST3, ZNF853, ADRA2B, NT5DC1, CHI3L1, PCDHGB1, PRAME, AASS, PDE9A, C1S, NPIPB2, EPB41L4B, KY, SIGLEC15, GPR158, PNPLA7, SHISAL2A, PCDHGB6, TRPS1, HGD, PLOD2, VAV3, GPRASP1, CARMIL3, COL4A4, KLHL32, RHBDL1, GABBR2, MUC1, KLHL13, SLC48A1, GDF7, BLNK, GXYLT2, EPB41L4A, PARVA, TSC22D1, GNAL, QPRT, ZBTB46, SH3BGRL2, FOXP2, GADD45A, IDNK, ARAP2, ITPKB, TOP6BL, GBP5, NRXN1, BMP4, UGT3A2, ZNF528, PCDHB3, CORO2B, SIM1, DNAH10, PLA2G7, SALL4, PCDH8, ANKRD34B, C3orf70, FBN2, ATP2B3, YBX1, ISL1, LRRIQ3, ANKRD55, RBMS3, CD84, PYHIN1, GRK1, SSH3, PRRG4, RBP7, ELOVL2, FAT1, KCNIP3, CD244, ZNF471, ARSJ, LAX1, TCF7, NALF2, CMTM4, CCDC158, RASAL2, ZC3H12C, ARHGEF10L, GALNT12, PIEZO2, GNLY, GKAP1, ADGRG6, HP, SPTBN1, NAV1, F13A1, ACSBG2, ZFP2, AADAT, CARD11, NBPF6, ADGRL1, ZNF732, KLHL3, ROPN1B, GCNT2, SORCS2, ARX, ELANE, ITM2A, IGLON5, MTUS2, PHIP, AJAP1, SPMIP8, LONRF2, SLC26A7, GPR61, PAWR, TDRD7, PLD4, C1orf50, CD24, SIX4, TSPAN33, SEMA3E, POPDC3, GPR85, SLC27A3, ADAMTS2, SMCO4, PGCKA1, PCDHAC2, CRYZL2P-SEC16B, NID1, MSR1, ACOT1, CYP1B1, TES, MYO10, VSIG10, BACE1, FGD4, PKP2, APOL1, PLXNA4, PIR, VSNL1, MEI1, MAST2, ZNG1A, ABLIM2, CAMK2B, PRKCA, BEND4, EXO5, TNFRSF25, EVPLL, EPAS1, GSPT2, PLPPR4, SPATS2L, MTMR7, DEF6, RTKN2, ERFE, NCF2, ZNF701, CCDC122, ALPK3, MEIOB, AZU1, NPAS4, SLC17A5, ANKRD45, AFF2, SPATC1, CADPS2, HAS3, IL9R, ALX4, PCDHGA12, KLRF1, PTPRF, OR9H1, FOXD4L4, PPIE, MTSS1, WNT11, HOXA1, PDZD4, ZNF132, PLAGL1, SRRM3, ZC4H2, AGPAT4, OTUD7A, COL4A1, QPCT, LPO, ZNF772, SENP6, MED12L, GP9, CNRIP1, LOC102724594, SDCCAG8, EXPH5, FBLN1, CARMIL1, DSC3, ZNF695, APLP2, SMAD1, AXL, ZNF257, CRLF2, TSPAN6, PPIH, CYB5R5, NKAIN1, RASGRF2, FOXE1, GALNT4, IRX6, SH3TC1, CNKSR3, NKX6-3, PCSK6, TXNIP, FIG4, AOC1, SHISA4, NPTX2, BEX5, MYO7B, SULT1A2, ALX1, PCDH10, POMC, IL17RD, HSD17B14, CEP126, PKIB, ZNF662, GPR27, COL4A2, CNTNAP3B, LAMA5, CMYA5, ZNF600, TMSB15A, CLCNKA, ECM1, SHROOM4, ZNF879, SEMA3D, CAP1, SAMD11, LIMS2, SNAI2, CCDC148, SOX5, PCP2, ZNF280A, SLC40A1, DNM1, CUZD1, PCDHB14, OLIG2, B3GNT9, SAMD5, CCNI2, RAB3IL1, ST6GALNAC3, INPP5J, SCARA3, BEGAIN, RENBP, RASGRF1, CD52, PLXDC2, TG, LGI2, MAP3K15, ZEB1, STEAP2, GEM, MDFI, ZNF678, ARHGAP20, PABPC4, HIVEP2, ZFHX3, EFEMP2, ANK3, MFSD2A, SLC49A3, NUDT10, RNF144B, ZIC2, IGSF1, FOLH1, STEAP4, ALCAM, ANXA3, ENPP4, LRRC2, MS4A14, EPSTI1, SYNJ2, FHL2, ICA1, SLC27A6, PCSK5, RNF182, TET1, SMIM10L2A, TM6SF1, SLC2A5, APOE, SCMH1, NRGN, NFYC, TLCD5, CA13, SERINC5, TGFBR3, ADAMTS8, RGS8, ATP7B, NR2F1, MROH7, MAP2, ATP8B1, MCOLN3, PCDHGB5, CDH2, TMEM150C, STRA8, FAR2, PNPLA4, SEC14L2, PLLP, DACH1, PLEKHA6, LOXHD1, RAPGEF3, PATE2, C11orf96, DEUP1, DDIT4L, NUDT11, BIRC3, SPAG6, ZNF233, ELOVL7, ESYT3, MNMIP1, ELFN2, ATOH8, HNF4G, CPNE4, COMMD3, ST6GALNAC2, BIN1, H1-0, SHC4, CKM, SLC22A16, RASGRP1, PRTFDC1, PCDHGA9, QSOX1
